Paper: PMC6550321
Source: Rummagene, which extracts columns of genes from supplementary tables. Genes are given as human symbols even where the study used another organism, and not in the table's order.

Column: v1.xml-Table_1-Gene_s_2
Genes (25): APAF1, APOB, CWC15, EXOSC4, FANCI, GART, MED22, MYH6, RABGGTB, RNASEH2B, RNF20, RPAP2, RPIA, SHBG, SLC2A2, SLC35A3, SLC37A2, SMC2, SNAPC4, STN1, SUGT1, TFB1M, TTF1, TUBD1, UBE3B

Column: v1.xml-Table_2-Gene_s_1
Genes (16): BRF1, CACNA1H, CADM1, CCT6A, DYNC1I2, FGF2, IGF1R, ITGAM, ITGB5, KAT8, PROP1, RIMS1, ROGDI, STAT5A, TYW1, ZNF541
